Paper: PMC8707377
Source: Rummagene, which extracts columns of genes from supplementary tables. Genes are given as human symbols even where the study used another organism, and not in the table's order.

Column: vetsci-08-00329.nxml--Gene
Caption: Table 1, Table 2, Table 3, **Table 4**  Top 10% single nucleotide polymorphisms (SNP) associated with resistance to subclinic mastitis (RSM) in Braunvieh cattleBMPR1BEDN2GUCA2AHEYLHIVEP3MACF1MFSD2ASH3PXD2A
Genes (8): HIVEP3, MFSD2A, MACF1, SH3PXD2A, HEYL, EDN2, BMPR1B, GUCA2A
